Paper: PMC7017407
Gene lists read by software from the paper's tables and supplementary files (Rummagene). Names were converted to human gene symbols, whatever the organism studied; row order is not kept.

Column: ao9b03629.nxml--KO_name
Caption: (HSPA5 and HSPA1_8), hydroxysteroid dehydrogenase-like protein 2 (HSDL2), and kinesin family member 5 (KIF5) (**Table 3**)  Profiles of DEGs with Higher Degrees in the KEGG PathwayACTB_G1CCT6CCT8HSPA5HSPA1_8CCT3HSDL2KIF5AUHCCT5MYH
Genes (8): CCT3, MUTYH, AUH, CCT8, CCT5, CCT6A, HSPA5, HSDL2
